Paper: PMC2896663
Source: Rummagene, which extracts columns of genes from supplementary tables. Genes are given as human symbols even where the study used another organism, and not in the table's order.

Column: JBB2010-268436.nxml--Chemokine_receptors
Caption: MCP-1/CCL2 have been reported to be elevated in the CSF from patients with NPSLE (**Table 2**)  Chemokines and chemokine receptors in NPSLECXCR1CXCR3CX3CR1dCCR1CCR3CCR2
Genes (5): CCR3, CCR1, CXCR1, CXCR3, CCR2
